Gene lists read by software from the paper's tables and supplementary files (Rummagene). Names were converted to human gene symbols, whatever the organism studied; row order is not kept.

Genes (208): PADI2 SH3GLB2 PPP1R1A ALOX15B ISG15 ANPEP DOC2A UCN STAC2 MUC5B FAAH LRRC15 SFXN5 PSD4 ARFGEF3 MMP11 SHC2 SOX10 YJEFN3 DERL3 TSHZ2 CX3CL1 HPD DNAAF3 RAMP1 ALDH4A1 CA12 SERHL2 BGN EVL WNK4 CNN1 EPN3 SEZ6L2 GABRP BATF KRT15 KCNJ11 REEP6 CTXN1 HAGHL FOLR1 INPP5J N4BP3 CACNG4 MLPH SLC13A2 EBF4 KIT SCGB3A1 CD14 FOXC1 CFD NR4A1 MISP FAM3D MYB PAFAH1B3 AGTRAP SDC1 CRIP1 SHROOM1 PCP2 NES BIK PCSK4 ASIC1 TMEM184A ELF5 NDRG2 SLC67A1 ZNF683 ALDH3B2 TYMP COL4A5 C19orf18 TCF7L1 SFRP1 EEF1A2 TRIM29 PCSK1N SRC ADGRB2 AIF1L PDZK1IP1 TMEM132A TK1 SLC34A2 IGLL5 JCHAIN STARD10 CCL19 TTYH1 ACADSB GPC1 MAGED2 RHPN1 GATA3 AKAP8L TLCD3B PIGR XBP1 KIFC2 MZB1 AQP5 TMEM63C PMEPA1 HSD11B2 IFT140 ARPC1B EMILIN2 SLC26A6 PNMT ARHGEF16 SULT2B1 KRT81 ETV3L S100B IFITM10 HAPLN3 CRACR2B ADGRB1 SLC16A3 PREX1 HSPB6 DPT CAPN8 NECTIN2 SLPI SYTL2 TFAP2B SIRPA NHERF1 TNNI2 IFI30 SH3BGRL3 LTF UCP2 APOE ATP2C2 RPL13 PLXNB1 LAMC3 OXTR HLA-B AMH ESPN MUC1 ABCC8 IGDCC3 IKBKB SNORC SPDEF VWA1 MUC6 NFIB RASAL1 MYEOV RGMA BCAM KLHDC7A ROGDI CRLF1 NKD2 LRRC75B IRF7 KCNN4 EPS8L1 PRODH NEURL3 RASL10A OSR1 GREB1 SCUBE2 C3 STC2 ENG CAPG INHBA IFT122 CLDN7 NOP53 EVA1B DNASE1L2 CRYAB ARHGAP8 SEC14L2 CALML3 ERBB2 GLIPR2 EEPD1 NCALD PRX CCL21 PPP1R14A ANO9 TBC1D9 ARHGAP40 ACTG2 COL10A1 LGR6 SYT8 MBOAT7 ENTPD8 C1QTNF6 TTC39A FOXA1 CHRM1
Column: gb-2014-15-5-r71-S1.xlsx-Table_S4-Supplemental_Table_4_Genes_identified_with_classification_analyses
Caption: breast, early neoplasia, carcinoma in situ, and invasive carcinoma from breast resection specimens (Figure **1**)  Additional file 1: Table S1contains a summary of the samples, including clinical and PIK3CA mutation status. Table S2. lists sequencing read counts and statistics for the 3SEQ libraries. Table S3. shows PAM analysis cross-validated probabilities for each sample. Table S4. shows classification genes identified by PAM analysis. Table S5. shows genes differentially expressed between normal and cancer, FDR <5%. Table S6. shows genes differentially expressed between early neoplasia and cancer, FDR <5%. Table S7. shows genes differentially expressed between normal and early neoplasia, FDR <5%. The table includes information for which genes overlap genes differentially expressed in cancer, PAM classification genes, TCGA genes, Cancer Gene Census genes, and genes comprising the intrinsic breast cancer gene signature, PAM50 gene signature, and Genes-to-Systems Breast Cancer database. Normalized expression values for each of the 72 profiled samples are included. Table S8. shows FISH signal counts used in determining chromosome 1q gain in early neoplasias. Table S9. shows genes differentially expressed between early neoplasias with chromosome 1q gain and wild-type early neoplasias, FDR <5%. Table S10. shows immunohistochemistry scores for ER, FOXA1, and GATA3 stains. Table S11. shows differentially expressed lncRNAs and novel transcripts between normal tissue and early neoplasia, FDR <5%. Table S12. shows KEGG and PATHNER enrichment values for normal versus neoplasia genes. Table S13. shows significant genes between normal versus cancer for the RNAseq validation dataset based on t-test with a P-value cutoff of 0.05. Table S14. shows significant genes between early neoplasia versus cancer for the RNAseq validation dataset based on a t-test with a P-value cutoff of 0.05. Table S15. shows significant genes between normal versus early neoplasia for the RNAseq validation dataset based on a t-test with a P-value cutoff of 0.05  Click here for file

Genes (2463): PSMA7 MRPS34 IFI30 NTF4 ARPC5L ATP1B2 PLEKHO1 OAS1 SNRNP70 MYH11 BORA DBNL RHBDL1 F10 SIX2 COL5A2 AP3M2 ZBP1 RNASE4 CD68 PYGB SLC35C1 PYCARD TSNAXIP1 KLF15 FOXM1 SPEG MAB21L1 SMAP2 LSM4 RHEBL1 ISLR2 PPP1R18 TACC1 DOK2 LDHA S1PR4 FHIP1B TPM2 HOXA3 FBLL1 EPHA2 KLK2 PGAP6 TBXAS1 CEP126 BCAS4 COL7A1 EXD3 OTOF TRMT112 ABCA10 SLC50A1 PTH1R EFNB3 GALNT16 PLA2G15 BEGAIN ARID5A SATB1 KLHDC9 TSPAN5 NFAT5 SYNPO2 GSDME HSPB1 KCNIP3 STK10 CACNA1C HS3ST4 ADORA2A ZNF300 ALYREF SLC16A12 SPEF1 SLC7A3 ALDH1B1 APOBR FAXDC2 GRM2 IP6K1 LMOD1 VIPR1 PYGO2 PI15 LEP LY6K PON3 WWC1 GAL3ST4 PDE9A SHISA8 RTN2 MT1X SLC6A17 WDTC1 CIRBP CAPN5 NUDT3 MFRP ARF4 METRN ACTL10 TTC21A CSNK2A2 FAM3B CDCA4 KCTD14 CMYA5 BIRC5 CHRNB2 SCN4B FOXJ1 TOR1B ZNF709 NOTUM CCL26 SLC25A18 DPYSL3 GFAP RAB37 C1orf54 BTN3A1 NUDT1 UROS TNNI2 PTOV1 HNF1A VAMP2 STX1A ZBTB46 TLCD1 ATOX1 CEP164 SCN7A RASSF7 TLE2 TSPAN8 SOX10 ECE2 SFTPD NDUFS6 ITGAX SLC27A3 KISS1R TSPYL2 TLCD3A IGSF6 HMGCS2 KIF5C CEND1 KANK1 ADAMTS4 CLEC4F WFIKKN2 AARSD1 POLR3K SART1 ZNF598 EGFL8 PDCD1 PDK4 SRSF5 TMEM237 CD3D FBXO2 NVL TMEM178A SMAD3 ZNF335 WDR1 CABP1 DPEP1 ITIH5 CD4 FMNL3 CTSA C11orf24 PRSS50 DIXDC1 TRMU LPAR5 SPART STC2 BCL11B EDNRB GPD1 CTSH CRAT CACNA1H PLEKHH2 CSNK1E EXOC3 TBC1D17 GIT2 ATXN7L2 RHOG BCL11A PTP4A3 MFGE8 PNMA6A SMC1A CA4 NOP53 JPT1 SCN2B CYBC1 MXI1 NFIB ANTKMT ZACN SDS DPF1 SAXO4 CHST15 COL8A1 TTC38 RHOF RAPGEFL1 GORASP2 PCED1A HELZ2 PLPP4 GALE DHDDS TSHZ2 IRF7 ARPC2 GSN PRDX1 KLK3 ANK1 MEIS1 SYNDIG1 AACS TINAGL1 PTN CITED1 TGM2 ALB PLAGL1 HIF1AN SPECC1 SCARB1 MKI67 ALDH1L1 HSD3B7 PRG2 LIPE CHST11 GRAP2 BTNL9 TUBB4B CELF5 TBC1D1 PWWP2B GTF3C1 SLC16A3 KRAS PALD1 RPS3 TAT CTC1 ECHDC2 GSR MTHFD1L GAL3ST1 CCR7 DCX TRAK2 SMIM12 INPP5D STARD9 NACC1 ANLN NISCH HLA-DQB1 AUTS2 MAPKBP1 ALDH7A1 IFT122 CCL22 NTRK2 DAP LRRC32 RPN2 CD1C TRIM14 HS6ST2 TNS4 TEF RSPO1 ADA OSGIN1 LCN10 ATP2A3 MEIS2 SCG5 TPI1 GPSM3 SELPLG ZBTB16 FAM221B LMNB1 RGS1 ZNF10 TIMELESS PICK1 KRTDAP ASPM C1QTNF12 SPTBN1 SLC26A3 SEC61A1 ANGPTL4 ARHGDIA MLXIPL IL34 SYNGR2 EXOSC3 CNTN2 ABCA9 TMED3 SCUBE3 CCDC167 MMP13 ADGRA2 HLA-DRB5 RADIL MEA1 CXCR3 NFKBIE SNX32 SH3GLB2 VEGFD GDE1 TSPAN17 PLXNB1 GPIHBP1 CD2 MSR1 FN1 CLN6 TCF7L1 SCT LCP2 TMEM139 SLC1A1 ASPNAT ZNF784 ACAP1 CD7 SAMD11 ROPN1B NKPD1 IL2RA RASGEF1A FRMD4A GGT7 FUZ TMEM132C GFER PTPRCAP TMEM141 CYP21A2 ADAMTS13 GSTP1 PHPT1 VCF1 PAX1 KIF2C CDK10 KCNN4 AQP7 ANKZF1 SHKBP1 ZGLP1 OLFML2B TMEM240 PBX1 DEDD AIF1 PGR GZMM ZSCAN25 HOXA4 BTBD2 LRFN5 ARHGAP33 AMDHD2 ANKRD53 PCSK1N PPP1R13B BEX4 WDR74 S100P S100B MLYCD EIF3G SERPINA5 SERPINB5 ARRDC5 LAMA2 SCO2 KLRK1 GRAMD1C KCNIP1 RPS6KA4 SMIM29 CDH23 TSPAN15 MYL9 MIA SOD3 PNMT ACVR2A RECQL4 PLXNA3 CENPF AURKA MINDY1 SPCS3 ST6GALNAC4 PRKCD IL17RD KLK5 ARHGEF18 CHPF NOL10 JAG2 TMC6 RELT ZNF554 MYO15B DUSP22 RNASE6 GPX2 IDH2 CST4 REEP2 ZNF174 NBR1 SYTL5 PPP4C CXCL10 C3 CLEC2L CERS1 RPP25 PNMA2 ADIRF MAMDC2 ADAMTS14 ALDH4A1 PLEKHA5 PALM3 CRHR1 SPSB4 PKP2 NEDD4L PRPF6 LEF1 ARHGEF37 CLDN19 EGFR NPW VSTM2L ANGPT1 VSNL1 SLA2 CLDN8 NFATC1 RRAGC NXPH3 NAT10 DDX39B IL32 ETV4 RNF19B UBL5 CAPN8 KIF26A ITIH3 LYZ PROS1 HMOX1 SCGN KMO JADE1 IRX3 KRT14 SPRY2 POLB CDC20 CALU EDN3 NKG7 DYNC2I2 FABP4 ITGA5 CARD11 ADAM19 BYSL CRIP1 ACTA2 TAX1BP3 KIT TAC1 ZNF433 SCN2A SLC4A3 DMAP1 MAOA CNIH2 WARS1 TGM5 IL20RA KCNA6 CUEDC1 PI16 CDH3 CCN4 IFITM1 SYK KLK8 PRCC GPRIN1 PROC CCDC183 SYNGR1 CBX7 CFB PLAAT4 NPNT METRNL SF3A2 CD37 H1-2 SEC13 SF1 MEF2B SOSTDC1 CRIM1 PCBP4 SH3BGR TBX18 MFNG CAPN3 HPN LDHD SPN CHKB WSB2 GABRD PLK1 DENND1C ME3 ACBD4 RIC3 SLCO2B1 PRR5L NPR1 ORAI2 ASTN2 FAT2 RBPMS ADGRL1 ABLIM3 PTPN7 PRPF4 UQCC2 BARX1 TACC3 AZGP1 SLC2A6 GPRC5B TUBB2B GPR146 ZAP70 ADAMTSL2 YJU2B TFR2 LAMTOR2 RUSC1 CD84 UBE2F IGFLR1 SH2D3A WDR45 LILRB1 CILP2 INO80E MRPL17 STAC2 EPHA10 MYO1H C1QTNF6 PANX2 ZDHHC9 ODF2 PACSIN1 RELN FOSL2 CRYBG2 SPNS3 POLR3D APOL2 HAGHL DDOST C19orf18 UNC5B PLIN4 SDR16C5 OLFML2A VEGFC ARRB2 SSH1 RNF41 TMEM253 GSTM5 PDIA4 TAL2 NCMAP CD164L2 CREB3L1 CHDH MEGF10 MPPED1 LYNX1 ITGA7 VIPR2 AKR1C1 ARHGAP19 PHF1 HYI ITGB4 EPPK1 ICOS CPNE5 GRPEL2 SH3TC1 SLC35F3 BCAT1 GIPC1 HEMK2 CTHRC1 DCDC2 IGDCC3 MST1 WNT5B TUBA1C CTSB SAA2 LTBP4 TPM3 WNK2 MESD HLF SH3RF3 SLC38A12 TSC22D1 OFD1 CEP250 PENK ITGA3 APLN TIPE2 LUZP2 CXCL11 DCST2 SLC2A5 AMBRA1 PSMB10 SLC4A11 P2RX6 TWF2 PLPPR3 TNFAIP3 KRT5 ACD ATN1 TYMP ADGRB1 MOB3B SLC52A2 MAP4K4 PDLIM4 SDK2 XPO6 CNTROB APBB1 KLK7 ECSIT ECRG4 FBN3 DPP3 TTC16 FBXO6 PGP SAPCD2 PIM1 TATDN2 AK1 RPL18 DIAPH1 DST SDC1 ANGEL1 ZNF667 HLA-F MED8 HEPACAM2 SVEP1 TMTC1 ERGIC1 CD300C DUS3L RND1 PTPRH BCL9 PEBP4 ABL2 CENPE FXYD1 EPN2 TSPAN32 ARF3 PTP4A2 PKP1 DNAAF9 APCDD1 COA4 OSCAR RASSF6 CHRM1 FRZB AIG1 LEMD1 TRIM36 AOC3 C8orf34 CD247 UBAP2L LPL SURF4 FABP7 CCL17 TOR3A POLR1A ICAM1 CGNL1 NCS1 SLC16A4 IKZF1 POU6F1 VTN SCAMP3 SGSM2 ROPN1 VAPB IL2RG ZWINT AP3B2 ZNF821 LCN8 SVIL PELI2 NR1H3 PITHD1 APOD TMEM119 CCL11 ENHO CIT MYL6B SRPRB ACADSB N4BP2L2 FAM13A C1QA MYLK OSR1 GDPD3 GLT8D2 ZNF575 ATL3 MSC CTSW SCN4A ALDH18A1 LYL1 GPM6B PER1 PYDC1 COL1A1 POLR1G FECH CAB39L FBRSL1 PHOSPHO1 SH3BGRL2 PTH2 ALOX5AP SLC44A4 SORBS3 EPHB1 TLR2 KCNQ3 TYROBP SLC11A1 BICDL1 TPST2 TAPBP CPLX1 PRIMA1 JPH2 SPACDR LGI2 WDFY4 LAMC3 STMN4 NDRG3 KCNMB1 SLC27A6 TNNT3 FUT2 SNAI3 FZD7 CLMP SGPL1 ZMIZ1 NUP210 TNFRSF21 PSMC4 HLA-DPB1 MAP4K1 CD180 ALDH3A1 TEAD4 VSIG2 KLK1 GSG1L CD3E ACADVL KCNK3 ARRB1 XYLB DPEP2 ARHGAP1 OGN CRIP2 SYTL3 DMKN PCP2 PDGFA MIEF2 DLG4 PDE2A FOXP3 KLK6 ENTREP1 CRACR2B CCDC78 PLXDC1 RSAD2 CD40LG EVI2B KAZN RNPEPL1 CYP39A1 TAGLN PYCR1 NKD1 SLC9A5 EPHB2 C11orf96 EZR CASP9 HLCS PRKCI PYCR2 CLPTM1L ENTREP3 NCCRP1 BCL6B MAPKAPK2 NTRK1 SYCE1L EBF4 SFRP1 PRX SPTBN5 HMGB3 PAMR1 C20orf204 AMT NPTXR COX5A CELSR3 E2F3 TM4SF18 PRKCB SFRP4 LGI4 SLC24A2 TRARG1 GFM2 PRR19 CENPT LAYN OTUB2 HYAL1 S100A11 TRMT9B APBA1 HAP1 FAM120AOS KRT6B NRG2 SYT8 MMP11 FTCD SULF1 FMO2 AP1B1 INSL3 FBXL16 SLC26A5 STRA6 SCARA5 MACO1 COBL TM6SF1 HLA-B GPATCH4 DPP6 TMEM91 ENG COL4A5 PYCR3 SMTN DUSP9 RRM2 PTPA FGD3 DENND2A ZFYVE27 GUCY2D KLHL13 APOLD1 PRSS21 TSPAN1 ALKAL2 PLIN1 FOXS1 NADK CAPN11 MARCKSL1 GNGT2 TMOD1 SLC33A1 NME1 RCE1 ALDH6A1 POLL SEMA6C SEC14L2 CILP PAQR4 B4GALNT4 SNORC EXOC3L4 ZNF48 WBP1L SLC17A9 LTA CARD10 TMED4 CCL13 ETV7 RPS15A CYP26A1 TAFA5 TMEM100 ACTG2 CCNB2 SLC39A7 INMT HIPK4 EPSTI1 SLC52A3 LRG1 ENTPD8 RRP36 ATOH8 TMEM26 PLEKHG5 CCL5 WNK4 PCCA TXNL4A BOC ALDOC COL2A1 TH ADAP2 RALY JAM3 DBP WNT7B FOLR1 RPH3AL PLP1 TCEA3 APOL1 LGR6 MYCBPAP LAMP3 ARF6 ARHGDIB ANKRD22 CLXN MRPL37 KLF9 COL9A2 CHADL C5AR1 CYRIB SAT2 SMYD1 CKAP4 AFP MDK ABTB1 DTYMK YPEL3 IGSF10 GZMA ARC SPIB SPOCK2 KCTD5 SLA PLCD3 LIMK1 CSK F11R TSKS CIDEA PELI1 TPX2 IRF4 TAF1C ISG15 RGL3 DRC9 MYO1F ABHD14B ETFB EGLN2 LMBR1L CCDC137 CES2 ELANE GMIP PTPN1 NAIF1 DCTN5 MGST3 LAMB2 ASB2 AQP1 LIFR BACH1 TP53INP2 ETV5 IGFL1 CCDC88B PC ANKRD35 CCL19 SESN1 ALDH3A2 TBC1D10A IFI35 ABHD8 PLD4 B3GAT1 GALT SORBS2 GZMK ATP6V1B1 TMEM61 CABP4 DDX21 TRAPPC9 ANKRD29 TNFRSF4 PARK7 CLEC10A CALML3 PLEKHG4 AIMP2 ITIH4 AOAH LAMB3 PPP1R12C MFAP2 LRRC20 C5orf46 IGFBP6 ELOA KLC3 MYBL2 SLC12A7 RHOXF1 ZC4H2 COL11A1 CFD MIB2 CALCOCO1 CDT1 RAB3C UCHL1 APLP2 GNB5 ASTN1 CEACAM6 SEC61B DZIP1 NR3C2 ANKS6 SLC35D2 TRIM9 PLA2G6 CDC42SE1 SLC22A17 LCN6 KRT80 KRT81 EFHD2 FAM20A TYK2 HBA2 SSTR1 FERMT3 CAPSL NINJ2 COPS3 CIBAR2 WDR27 ATP6V0B COL17A1 CDK1 SLC16A11 FCMR ACACB THEMIS2 COL5A1 EVPL HLA-DQB2 TCEA2 FAM110D RTL5 PSMD7 PIK3R3 TAB1 PIK3R5 ADGRD2 SCAP LRP2 VPS18 LRRC38 GPR65 PLK5 ORC6 TSC22D4 FABP6 ALDH1A1 MAN2B1 RNF216 DLK2 SERPINE1 TGFB1 ALOX15B NUS1 FANCI JAML ISOC2 PSD2 SMPDL3A FGFR2 SOCS1 CLEC12A RASGRP1 FANCC ARFGEF2 OLR1 GRIP2 GPX3 BDH1 UBL4B GLIS2 TUBG2 IL21R TVP23A CAPN6 CALHM5 COMTD1 SLC12A4 IRX4 NUSAP1 ATF5 EXOC4 MFSD12 CLDND2 TK1 SPPL2B GPI HNRNPAB SAMD1 MRPL12 CDC42EP4 MYO19 FYB1 SLAMF8 PIK3C2G RPS5 MRPL35 TMEM130 PM20D2 DEFB124 NDUFS2 CYP46A1 ARHGAP40 NPM2 LCK CYB5R2 LGR4 OXER1 OBSCN CD6 PDZD4 KLK11 SERPINH1 EXOSC10 EFCAB6 METTL13 TMEM88 ABCA8 VILL RSPO4 COL6A3 GABBR1 ITGAL LMF1 STXBP1 SLC29A3 TIPE3 TDO2 RASGRP4 ARHGAP30 FGF1 SLC25A35 CDCA8 SH3BGRL3 USF1 SAA4 PDE6G TIGIT C1orf226 HACD1 GPR132 AFAP1L2 CXorf38 UBE2L6 FNDC1 SEMA5A SLC25A19 TNFRSF1B PAFAH1B3 FGR MSRB2 MPRIP CENPM ATP1A2 TRIM54 MAD2L1 PIGR CD5 DAAM2 DENND3 C3orf18 ASPSCR1 IPO13 CYTIP ZFAND3 LILRB2 RNF187 INHBA TOMM40L VCAN PTCD1 TGFBR3 ASF1B FAM234B SLFN5 CENPU SLC13A2 MTSS2 ABLIM1 ICOSLG CD52 SNRPC PSMB8 PTGIR COL4A6 MELK ENTREP2 PBK GBP5 TXLNA MX2 RMI2 CHST3 HOXD9 FLYWCH2 RIMS3 CLK3 CLEC5A UGGT2 CORO2A TNFRSF18 ABCC8 FAT4 PARP9 AZU1 TICRR DUSP15 GREB1 C16orf86 ARL13B TTC39C NCF4 ARPC5 CD8B TSPAN33 GPRASP2 SELL FBXO32 CD300A PEAR1 VPS36 ZNF668 C1QTNF4 IRF5 HIF3A TMC8 CCND1 CNTNAP2 SYN2 IL18 LRRC4B ARHGEF25 RAB31 EPHB6 SLC25A27 TROAP GFUS FGF17 HDAC6 NCR3 OXTR PCSK9 PHYHD1 CORO7 SLC25A22 TUBB3 DMD CAMTA2 VWCE AMIGO2 MAPKAP1 CAPZB SUMO3 TNXB PMEPA1 C1orf162 CCDC8 SPAG8 MDH2 LUC7L BCAN MYOM2 MX1 SCNM1 CABP7 NCAPH GABRP CD83 TESC NEO1 TOR1A HLA-DRB1 PCYT1A MYOC ST8SIA2 HLA-DPA1 TRIM29 ELF5 MCM4 ZNF384 SGCE SYNE2 CD74 IQCN IQGAP3 RGMA RNF150 PLCD1 P3H2 PYGM JMJD4 CFP NES MATN3 CCDC85C LAPTM5 ARHGAP4 ECEL1 E2F2 CNNM1 EPOR NBEAL2 TRAF3 LOXL1 DEXI CHCHD4 SOBP C1QB ADM2 CD276 NOB1 ROR1 SYNM RABIF LILRA4 GPR161 SMG6 EFS TAS1R1 SLC7A6OS PHYHIP SLC7A6 HS3ST6 SOX11 RHOBTB3 STUM RHBDF2 ZNF469 PPP6R1 CATSPER1 DERL1 CDKN1C ZNF441 AVPR2 NNAT C10orf90 YPEL4 COMP WDR86 SLC13A5 KAT2A SP110 SYTL1 FOXN3 PIK3AP1 PHF21B GNL1 MRPL24 CCDC102A NRN1L VPS39 FAM131B ENSA MT1G ITPR1 ADGRV1 PIERCE1 ACSF2 EDA SPRY1 NECAB1 TCEAL5 GMDS PLXNB3 TRAF2 NDE1 ARAP3 LARP4B CARM1 MME ANXA3 MASP2 SNRPD3 HLA-DQA1 BBOX1 TFAP2C SSTR2 AP2S1 MYH3 RAB11B P4HA2 MAX KCNC4 EML3 POC1A TDRP MYH10 CST7 CCDC127 CMPK2 NPAS4 STK32C FBLN5 TMEM41A LYVE1 PKM AP1G2 UPP1 CX3CL1 KCNJ16 STX1B COL11A2 PROM2 SOX8 CRYAB RASGEF1C KCNK15 CLDN11 SLC38A5 CACNA1G HDAC5 CNTFR PHF19 DAPP1 IL17B KRT17 C1QL1 LCN12 ITM2A CRYBB1 GLMP CXCL2 SLC37A2 PTK2B HCST CCRL2 HPGD TPRN CIART LGALS2 PSME1 LVRN DCANP1 KMT2A MAPK8IP2 GNMT CPA1 NME4 LAGE3 LIMS2 LLGL2 FAM3D FMNL1 NPHP3 GINS4 TMEM128 CEP89 CPE KLK4 RELB PIANP NCALD PVALB STK4 SPOCD1 SHISA5 CARMIL3 PRXL2B SOAT1 ZC3H12D CFAP410 ITGAM SHC2 CIMIP2A CALY ARHGAP9 SLC52A1 ABCA6 CCDC136 CCDC28A RAB25 SACK1D GRAP HSPB2 SCPEP1 SMPD3 DAB2IP LRRN4CL RNASEH2A CDCA5 RAP1GAP2 FAM78A WDR62 ARHGEF11 ALS2CL CENPP KCNG1 PCK1 TF APH1A PLAUR ZPR1 ZNF711 NTM TSLP TESPA1 ARHGAP36 TUBGCP6 LHB CAPN15 ILDR2 NLRP1 ARHGEF26 TMEM259 IP6K2 CDK4 SPTLC2 RFTN2 METTL17 CADM3 PTHLH ARHGEF4 ZDHHC12 TLNRD1 PCDH18 IL11RA VPS33B MYRF CDHR2 SLC25A16 LAMA3 NANS BDH2 GRAMD2B PSMF1 EXTL1 H2BC12 TMED9 GRK4 NEURL2 ALPL CS RBP2 PPP1R14A SKA1 SPMIP8 FLVCR2 MT1E FUT7 WNT4 TMC5 SEMA4G SVIP SIT1 GRIA4 TRPV2 KCNAB2 FCN1 KY PCYT1B IGSF1 SAC3D1 NAGA REM1 AGXT NOS1AP SEMA6D POLR2L CDKN2C PTGFRN HERC6 ADH1B ANGPTL7 CDKN2D TNNI1 ING4 SOX15 WFDC2 TTYH1 HCLS1 TSPAN6 MBNL2 GATAD2A SNX21 ANO1 GZMH WDFY2 ADAM11 NAP1L5 DNAH2 MYBPC3 COL23A1 ABCA5 CHPT1 AUH GRM4 HCFC1R1 NAALAD2 LST1 ICMT PDLIM3 RALGAPA1 B2M FARSB MROH6 AGPAT3 BMP8A KANK3 CAMSAP1 HAS3 SLC6A14 CDO1 TPP1 TMEM97 ZNF334 PREB MGP GRIK5 CTSS ARF1 CPNE7 USP11 BEND7 SLAMF7 CYP2S1 CD48 CNOT12 SBK1 IFFO2 KIF21B ATL1 CAMK2B IGFBP2 H4C3 GPER1 IFI27 CPAMD8 IL15 DCTPP1 PNPLA2 PXDN ARPC1B PDGFD SCGB3A1 E2F1 WAS JAK3 CC2D1A MACROD1 LY86 HLA-A IFI44L DNAJC1 CEP57L1 ACTA1 LRRC15 TCF19 PLCB1 NSG1 PCBD1 UFD1 NCKAP1L CDKN3 SNCG CYFIP2 GRIN2D APBA2 HNMT PARVB KLHDC4 ARL8A HDGF ADAMTS6 MYB COTL1 DOK3 CMTM5 PTGDS CDKN2A SH2D2A WNT6 FTO ATP5F1E HYCC1 MCM2 ULK3 MYO1G DEGS2 FIGNL2 APOC2 ITGA2 LILRB3 NGFR SUPT3H TRPM2 BMP2K TNN GINS1 CCL3 SMOC1 NR2F1 DAGLA SLC35A2 AKNA PARP12 HK1 TMPRSS2 NELL2 UBE2T WLS AASS ADGRE2 POLR3E C16orf89 PAQR7 PEG10 CD207 PLEKHO2 FKBP1B RNFT2 SHISAL2A FMO4 FPR3 CD27 KIF20A CACNA1A EIF1AD VWA3A DUSP3 C6orf15 ENPP2 RASIP1 COL10A1 SAR1A EHD1 MAPRE3 CD86 ZNF502 CD300LG SLC38A2 DHX32 RAPGEF3 PLPP1 ITPKA POP1 PIF1 RNF128 KIF25 DSG3 GJA5 TESK1 FTL ROBO3 PCDH17 CCNJL LIMD2 F12 TNMD ART5 RPL39L HLA-DMA TCIRG1 SOCS2 SYNDIG1L NGF PSME4 PTPN14 ADIPOR2 COLGALT2 INPP5J SEL1L3 MUC1 LTBP3 CARS1 CTTNBP2 CAMSAP3 POLA2 ASAP3 EPHB3 PRKAR1B HSF4 KLHL21 TMEM250 AQP5 TLR6 TNS3 DAP3 IRS2 HSPA8 PRDM8 KCNK12 CCNL2 KCNIP2 SFRP2 INCENP PGAP1 OVCA2 NCF2 THADA SLC27A1 COMMD6 LCAT MPST ACSM1 PRC1 PEG3 VAV1 CXCL9 TMSB4X CXXC1 NUF2 NFIX CLIP3 HADH IL10RA CHRDL1 PRKD1 STAT1 DOK1 MID1IP1 PIM3 PRRT1 C19orf44 RGN LMNB2 ABCG1 SLC7A5 PLEKHA4 GPR137B PTCRA ARHGAP22 RGS12 FAM43B ADORA3 LKAAEAR1 PPP1CA NEK6 LYPD6 KCNN1 ADIPOR1 C14orf180 LOXL4 MUC4 MAP3K9 PHLDA2 TMEM270 NKX2-5 CDCP1 TIMM10B CYTH4 DLK1 GGCX NFASC PEDS1 MVP TFCP2L1 CACFD1 IGF2 UAP1L1 DNAH1 ADCY5 GPRC5A PYROXD2 CNN1 CCT3 GPR55 IMMP2L IDO1 CDC16 TPCN1 GOLGA3 PARP1 CDH4 ADAMTS5 LILRB4 DCN ZDHHC24 SLC35F6 PRSS16 EGFLAM NRIP2 TRIM17 DYNC1I1 DOCK6 ABCC5 H3-3B MYG1 ADPRS RBMS3 GNG7 STIMATE COLGALT1 AURKB VAV2 ECE1 MRPL20 VSIG4 LMCD1 CD34 KREMEN2 TOP2A FITM1 RND3 MRPS7 DOLK GRIA2 FCGR3A ZNF561 ESS2 SC5D MRPL14 DAPK2 ALPK1 IRF1 ALDH1A2 PLEKHN1 ZNF559 CHRDL2 HCN3 CORO1A TRAF3IP3 NOD1 PLA2G4B ARL11 ADAR KCNH3 NRXN2 EMILIN3 SLC1A3 SNRNP25 FER1L5 PIEZO2 RGS16 PKMYT1 PLPP3 P4HB GDF1 ASXL2 HYAL3 WIF1 NRARP OASL CLEC3B SOWAHD MATN2 MYEOV RTKN2 CLSPN CCDC80 ZNF763 C9orf50 NAPSA EOMES KLHL6 ZNF358 CDC42EP5 CSE1L SIGLEC1 ZNF672 WNT10A TNNT2 RYR1 NOVA1 S100A1 CST1 SLC15A3 POLD4 PLAT SQSTM1 ITGB2 DUSP6 THRB ACP2 PSMB9 MSI2 SLC5A6 GALNT1 GCHFR CD300LF VPS72 TTLL3 ENKD1 ARRDC3 PARVG FBXO10 LY6D MYBPC1 TP63 RNF43 FBXO44 C1QC DENND4B FLAD1 NDN GNB1 CYP4F22 BGN ADAMTS8 SLC7A7 FGFR1 NYNRIN P4HA3 TP53AIP1 IKBKE CIITA PALM SHMT1 PLSCR4 MGAT5B RIN1 PDE10A LAT2 ARTN TMEM59L GREB1L ARSI PRTN3 ABI3 GTSE1 SPATA20 CSRP1 TCEAL7 ALX4 OAS2 CALML5 CSTA UBE2C CRISPLD1 DAPK1 SLC37A1 SHC4 ID4 DRD2 TMT1A GPR68 BCL3 PPM1G LEPR CD177 CHST13 FCER1G SH3BP2 ATP2C2 HK3 TEDC1 LPIN3 HILPDA MELTF C2 SACK1A PRRG3 G3BP1 SLC45A1 YWHAB KLHL29 CCL14 BAIAP2L2 RND2 POU2F2 RSPH9 DEFB1 CCDC61 AHCY PCLAF SLC38A3 ICAM5 ADCY6 GJB2 NCAPG NPAS1 PAGR1 KRT15 AGT RASAL3 ZNFX1 RGS19 JTB CYP2D7 SORBS1 S100A14 FPR1 ETV3L APLNR SASH3 CHGA ENDOV IL16 WDR19 NECAP2 ITPR2 NLRC5 LRP8 CXCR4 MOCS1 ANKRD24 CCNF NRTN RAPH1 SECTM1 MED9 AMOTL2 TSPOAP1 RNF213 CTSD SPRN OPTN SEMA6A SNN MYOM1 ACAD11 KCNE4 B4GALT3 SPAG5 SNX5 LRRC59 KRABD4 PIK3R1 MEGF8 IFITM3 TRO ABCD1 CELF6 MYO9A PPP2R2C RBP5 LAIR1 PRR11 KRT19 NAXE LARP1 OAZ1 CRTC1 CDC6 SP140 HUS1 CCL4 HES6 COPZ1 HLA-DQA2 TBC1D10C ANGPTL6 TRIP13 CLCN1 ISYNA1 HSPB6 PLA2G2D ACADS UCP2 UBD ADCYAP1R1 ANPEP ETV1 QRICH2 FREM1 PMM1 PNMA8B NUDT16L1 ADAMTSL5 GALNT18 ARID3A FBXO31 DCLK1 B4GALT2 TAF6L VASH1 CAVIN2 IL4I1 YIF1A SMARCD3 TRNP1 GNLY ABHD12 CACNA2D2 SGF29 TEDC2 EEIG1 PAPPA AFG3L2 SV2A SCGB2B2 PHGR1 TREM1 HAVCR2 NDRG2 ADAM33 GNG3 TRIM59 TNNC2 IFI6 SLC22A11 MUC6 GPC3 ZNF831 IRX1 IL1R2 ACP1 TM9SF1 MSN ADAM8 PCNT ITGA10 C19orf38 ATG9B RHOJ KCNN3 RCAN1 SNX20 NTN5 HPD ZNF526 LYSMD4 FHOD3 LURAP1 SAMD5 CSF1R SPI1 MYL11 ZNF219 SNX8 H2AX LRRC25 TAGLN2 NPY2R PVRIG SAV1 P2RY6 TBX6 MAN2C1 KLF5 RPL15 PRSS12 ENTPD2 MPEG1 EZH1 SEMA7A ASAP1 AMBP HLA-DOA SCNN1D PTGS1 GPR108 THY1 HJURP SALL2 HLA-DRA CEACAM21 OBSL1 CNKSR2 TOR4A HAAO CARMIL2 SCRN2 NTMT1 SPARC DNAJC30 MCU REEP4 NUMA1 CA11 CDCA3 HRCT1 PTPRZ1 HCK ELF4 CSPP1 MANF FMO5 SLC7A10 LGALS9 ADD3 EDN2 GIMAP4 FXYD6 SEMA3G PLCH2 PRNP SAA1 RAB7A PDK2 DENND2B BEND5 TNRC6C PSTPIP1 PHLPP1 LGALS9C IL2RB TMEM8B BKGD CHST9 TIPE1 KIAA0040 PDGFRA SRPX BST2 ELP3 NCBP2 ECM1 SH2B1 SLC2A4 ERBB4 IRS1 SHF HSD17B14 RPN1 SPAG1 ADCY7 HPSE2 CFAP65 TSPAN18 DRC11 PITX1 HLA-C TIRAP DAPL1 MAOB EIF2AK2 GNG5 BAIAP2L1 PLCB2 ARHGAP45 WASF1 NFAM1 MMP14 PIM2 SMG7 CST2 LTB SPINK5 CCNE2 PNPLA7 TENT5B PLEKHB1 CRABP1 DNAAF4 ICAM3 CFAP45 CRLF1 TRIM21 VTI1A SULT2B1 RPL34
Column: gb-2014-15-5-r71-S1.xlsx-Table_S6-Supplemental_Table_6_Differential_genes_in_early_neoplasias_vs_cancer

Paper: PMC4072957 (part 1 of 2)
